Gene lists read by software from the paper's tables and supplementary files (Rummagene). Names were converted to human gene symbols, whatever the organism studied; row order is not kept.

Genes (5): CCN2 CXCL16 CXCR6 GAPDH STAT3
Column: 2697376.f1.docx-0-Supplementary_Table_2_The_primary_antibodies_information
Caption: Supplementary File 1: primer sequence information. Supplementary Table 2: the primary antibodies information  Click here for additional data file

Paper: PMC6652085
